Source: Rummagene, which extracts columns of genes from supplementary tables. Genes are given as human symbols even where the study used another organism, and not in the table's order.

Genes (12): APC, ARID1A, BRAF, GNAS, KRAS, MYC, PIK3CA, SMAD4, SOX9, STK11, TGFBR2, TP53
Column: 10147_2025_Article_2724.nxml-Table_2-Gene

Genes (35): AKT1, AMER1, APC, ARID1A, ASXL1, ATM, BCOR, BRAF, BRCA2, CARD11, CDK8, CDKN2A, ERBB2, ERBB3, FBXW7, FLT3, GNAS, KDM5A, KDM6A, KRAS, MSH6, MYC, NF1, NRAS, PBRM1, PIK3CA, PTEN, RICTOR, RNF43, SMAD4, SMO, SOX9, STK11, TGFBR2, TP53
Column: 10147_2025_2724_MOESM1_ESM.pdf-0-Unnamed_0

Genes (38): AKT2, AKT3, ATR, AURKA, AXL, BCL2L1, BCORL1, BRCA1, CCND1, CCND2, CCND3, CCNE1, CDH1, CDK4, CDKN2B, CHEK2, CTCF, DNMT3A, ERBB4, ERCC4, FGF19, FGFR1, FGFR2, JAK2, MAP2K1, MAPK1, MED12, MTOR, MUTYH, NOTCH1, NOTCH3, PALB2, PTPN11, RAD51B, SMAD2, SPEN, SRC, TET2
Column: 10147_2025_2724_MOESM1_ESM.pdf-1-KMT2D

Genes (36): ALK, AR, BARD1, CDKN1B, CREBBP, CTNNB1, EGFR, EP300, EPHA3, FGF6, HGF, IDH1, INPP4B, JAK3, KMT2A, MAP2K2, MDM2, MEF2B, MET, MITF, MLH1, MSH3, MYCN, NF2, NOTCH2, PIK3R1, PPP2R1A, PTCH1, RAD51D, RB1, SETD2, SF3B1, TBX3, TSC2, VEGFA, WT1
Column: 10147_2025_2724_MOESM1_ESM.pdf-2-BRIP1

Genes (35): ARID2, ATRX, CBL, CDK12, CDK6, CIC, CSF3R, DDR2, DIS3, EMSY, ERRFI1, EZH2, FLT1, GATA3, HNF1A, IKBKE, JAK1, KDR, MAP2K4, MAP3K1, MCL1, MDM4, MPL, MRE11, NTRK1, PARP1, PMS2, RAC1, RAD51C, SMARCA4, SPOP, STAT3, SUFU, TEK, TNFAIP3
Column: 10147_2025_2724_MOESM1_ESM.pdf-3-TSC1

Paper: PMC12014699
